Source: Rummagene, which extracts columns of genes from supplementary tables. Genes are given as human symbols even where the study used another organism, and not in the table's order.

Genes (536): ITPRID1, TNFSF10, EDN2, SLC6A14, TP53INP1, MAVS, CYTH3, TNFRSF1B, AVPI1, RILPL2, RARB, ZNF8, DCUN1D3, FOXA1, CDCA7L, PCF11, FERMT3, ING1, NT5DC2, TOE1, C1orf226, SLC25A48, ARHGAP29, TRERF1, SMNDC1, RWDD2A, COL9A2, XDH, CHAC1, KRT80, C11orf86, FOXA3, ZNF696, CENPL, IFT57, FAM168B, G0S2, NPR1, KANSL3, PSTPIP2, TNS4, OAF, SLC2A3, TBC1D13, SELE, VANGL1, SERTAD3, IL20, BARX2, ERO1A, RALGDS, SIK1, OLR1, NCS1, PI3, ACACB, APOBEC3G, RBM4B, NBPF1, JAK2, EPC1, WFDC5, CSF2, KIT, FRS3, CCL8, PKD1, NACC2, EFNA3, EPHA4, ADM, EXTL3, ENKUR, WFDC3, SOD2, GRAMD1B, EBI3, ZHX2, NWD1, ZNF622, FAM13B, OSGIN1, ANKRD36, TNS3, CRABP2, LCAT, GCKR, NUB1, RELB, SORCS2, DRAM1, CXCL8, KAT14, MITF, ING3, FAM53B, TNFRSF9, IL1B, MAFF, ISX, CSRNP1, PLAT, ANKRD36C, TBC1D16, ZNF202, C2CD4B, RHBDF2, S100A3, PRSS53, LMO4, SH2D1B, MEF2C, PHETA1, CYP26B1, CDKN2D, MMP10, URB2, NR4A2, ICAM5, PLEKHA4, DOC2B, CMTM4, URB1, BNIP5, RAPGEF3, CNOT8, HIF1A, ICAM1, PFKFB3, ST3GAL1, COL16A1, CDKN1A, RAB3A, CDKN2C, KNOP1, N4BP3, NFKB2, RASGRP1, FBXO41, NFATC1, PLCXD2, ZNF385C, CYLD, ZNF678, MTERF1, SLC29A3, ISG20, STAT5A, PIH1D2, CLK3, WDR37, ZNF362, CABLES1, RAB3D, PTMS, BCL2L11, TWNK, DCAF4, NBPF26, CFAP263, UBIAD1, XYLT1, PIM2, TXK, KHDRBS3, ICOSLG, BBS5, LOC102724428, IL18R1, SBF1, HIVEP2, BBC3, GTF2E1, FOS, ACYP1, STON2, ZBED4, BAZ1A, NIBAN1, ZNF180, CLEC2D, RELT, SARM1, FBXO32, POLR3H, ZNF888, ZNF786, FAM217B, MIMS1, NDST1, LOC102723996, MDN1, CX3CL1, TIPARP, GEM, C2CD4A, PELI1, CD83, ADSS1, SLC25A25, CENPW, PLEKHF1, SLC6A12, CBFA2T3, PIM3, IL19, UNC119B, TBC1D10A, MTCL2, TRIM25, CXCR4, TNRC6B, TRAF1, SPATA33, SLC25A22, CCL7, FBXO9, USP46, C3, CD44, SPRY2, BCL6, PRDM11, ISG15, HDAC4, NR2C1, DENND2B, ZC3H12A, PPARGC1B, TRIB1, DUSP5, MYOM3, BATF2, ARL4A, CELSR3, ANKRD37, USP22, DHX35, BCOR, NOD2, LNX1, ARAP3, COQ10A, SAV1, ZNF772, N4BP2L1, TNFAIP3, PITPNM3, NEURL3, ADAMTS9, PTPRU, DNAH17, XRCC3, ZNF225, WNT4, TMEM131L, HILPDA, AVIL, BEAN1, TNFSF9, RASGEF1A, PTGS2, TRAM2, ITIH4, SNPH, CASTOR2, GFPT2, BDKRB1, BAMBI, GNAL, RND1, TNIP1, VPS37D, CCDC142, ZXDC, SRXN1, RORA, ADAMTS15, REM2, SLC28A3, CCL20, CXCL3, GAS7, VEGFA, RGS5, LYSMD2, FRMPD1, TIFA, CBX6, CCSAP, TUBB2B, NFKBIZ, ZNF35, GCLC, ASTE1, CELSR1, HMGA2, CPNE5, NAMPT, CEL, ENO2, SLC2A6, IL10RA, CEP76, DNTTIP1, SLCO4A1, CEP112, PRKD3, POLR1A, ANGPTL4, CCNE2, CHST2, RBM12B, SERPINB7, CXCL10, TSEN2, EFNA1, ETV7, SFT2D2, TRIP10, EIF4A3, OGFRL1, EFNA4, WDR4, CCNJ, SRGAP1, EFR3B, MMP24, PRDM1, KIF23, DGKD, NECTIN4, ARHGEF37, MRTO4, CENPO, UBASH3A, NF2, NAB2, MTARC1, RAB24, RGS2, ARHGAP31, IL17C, NCCRP1, CCL5, BICD2, LMCD1, PSKH1, DOCK3, HMGB2, FGD3, EFNB2, CARD14, MXD1, HPX, BID, MEGF8, TNNT2, NHSL1, PHF20, TBC1D2B, MICAL2, ANKRD36B, PIM1, EGR1, FAM241A, TNFAIP6, CXCL2, PDE7B, RHCG, MFNG, BYSL, PSMA6, LYN, LRRC20, REL, SLFN11, RSRP1, CISH, CA5B, NFKB1, PLK2, MAP3K8, PGLYRP2, PLA2G4E, TLN2, KDM8, TACC3, LTO1, PPP4R2, SERTAD2, PIGA, SUV39H1, ZNF75A, JRK, NR4A1, PTCH1, IKBKE, CYB561D1, NFKBIA, CXCL6, SDC4, NCOA5, RAP1GAP, DDX31, DPM3, DTX4, C21orf91, ZNF689, ADCY7, B3GNT2, HGH1, NOXO1, TMOD2, HCN4, NKX3-1, NOS2, FDXACB1, DDIT4, FBXL18, KITLG, HR, GEN1, METTL1, NUAK1, TRMT5, ALCAM, TNFAIP2, L3HYPDH, BTG3, PFAS, FAM219A, PIK3CD, TMEM106A, TMEM74B, CHRNA5, PLAU, CCL22, HSPA8, FMNL3, PHETA2, KRT6B, DUSP10, KRT10, SPTBN2, CSF1, RSRC2, ANKS6, RAC2, BPGM, PHACTR3, NBPF12, SAT1, BCL2A1, GDF15, RNF223, TCEANC, UGT1A6, PLAUR, CEP78, SLC43A3, ZNF605, EXO5, IL1A, ATXN7L2, DTNA, DEPDC7, GNA15, ANKRD44, ADGRF5, UNC13A, PTP4A3, JCAD, STX11, POLR1B, IQCE, MEPCE, NOD1, SLC5A5, LRRC66, DLL4, MGAT3, HIRA, DOK7, CLK1, CXCL5, MLXIP, ZSCAN31, THBS1, ATP6V1C2, STEAP4, CD69, PER1, B3GALT5, LAMA5, CXCL1, IL32, CDON, PCED1B, ZFP36, PCNX3, NFKBIE, MAT2A, ANKRD52, CCDC171, ADGRB2, SOX7, TMPRSS2, POU2F2, KIRREL2, NIPAL1, WFDC12, IL23A, CAD, CDC42EP3, HS3ST5, SLC35B4, CDR2, CCNG1, ZSCAN20, GCH1, SLC7A11, STARD5, ZNF302, NPHS1, HK2, BCDIN3D, NBEAL2, BHLHE40, FEZ1, ZC3H8, ENC1, IFFO2, ZBTB3, BIRC3, RHOV
Column: NIHMS2211913-supplement-Supplementary_Materials.docx-0-Gene_symbol

Genes (200): ZNF740, NUAK1, EFNA3, FDXACB1, IL1A, TBC1D13, SUV39H1, ZNF37A, NXPE3, MEGF8, MGAT3, TUBB2B, ZNF552, CRABP2, MAML1, TMEM140, FAM13B, POU2AF3, GFOD1, SGK1, CENPO, TP53INP1, EPC1, NDST1, KDM8, RORA, WDR4, ZNF35, FBXO41, IP6K1, NFKBIA, HR, PRDM11, URB1, RAB3A, CCSAP, UQCC4, BBC3, IL20, ARHGEF37, MDN1, GPAM, BAMBI, CXCR4, PKD1, PCNX3, DDIT4, AVIL, N4BP2L1, RELT, XYLT1, GRAMD1B, TWNK, PIM1, ZC3H8, NBPF1, AP5S1, RHOV, ZNF557, PCF11, TRPV1, EGR1, ZNF416, PSKH1, CBARP, G0S2, CDC42EP3, CDKN2C, NBPF12, ANGPTL4, SLC2A1, ZFP36, NPY4R2, IBA57, DGKD, BHLHE40, NBPF14, UBIAD1, CX3CL1, ZNF773, ZNF689, CASTOR2, MSL2, C1orf226, ZNF696, ING3, ENO2, UNC119B, CAD, SRXN1, CEL, RTL6, OVOL2, CMTM4, ZNF319, ADGRL1, E2F6, CSF2, PFKFB1, TOE1, HSPA8, WDR62, UNKL, ASTE1, ATXN7L2, NACC2, DDX20, EDN2, ZCCHC14, DUSP10, FCGBP, CXCL2, SMCR8, ANKRD52, LCAT, HDAC4, GDF15, CRAMP1, VEGFA, ZNF180, ENC1, C2CD4A, PUS3, NBPF10, CYP26B1, CYB561D1, MAVS, SLC7A11, PLCXD2, CCNA2, B3GALT5, ZNF225, NAB2, HIRA, NCOA5, IFFO2, EFNA1, TRIB1, NEURL3, BEST3, URB2, PLXNA1, TRIM35, NR2F2, RSRP1, USP22, FOS, CCDC85C, XKR8, WDR37, ADM, RBBP6, FAM53B, ZNF442, HMGB2, MEF2C, FOXA3, ZBTB40, EFR3B, ANKRD37, NWD1, PIM3, GPR37L1, ZC3H12A, VCPKMT, TGM1, TBC1D16, FOXK1, HAPLN4, POLR1B, N4BP3, ZNF563, PIK3CD, ZC3HAV1, MEPCE, FEZ1, ZNF324B, TEF, CDKN2D, ZBTB47, DTX4, TRIM25, ACACB, CYTIP, GEM, CABLES1, ARAP3, FBXO32, BNIP5, ADSS1, IRGQ, FAM168B, PLK2, SLC2A3, ARRDC4, VPS37D, LTO1, FBXL18, FRS3, HILPDA
Column: NIHMS2211913-supplement-Supplementary_Materials.docx-1-Gene_symbol

Genes (139): ANKRD37, PKD1, HMGB2, CMTM4, RORA, CASTOR2, RHOV, N4BP2L1, ADM, PIK3CD, CYB561D1, EGR1, ZC3H12A, ANKRD52, NFKBIA, RSRP1, CCSAP, NWD1, LCAT, IFFO2, USP22, CYP26B1, FBXO32, MAVS, TP53INP1, IL1A, BBC3, FOXA3, POLR1B, ENC1, VEGFA, NEURL3, ARHGEF37, ZNF696, ARAP3, ING3, MEGF8, CDC42EP3, MEPCE, EFR3B, ZC3H8, C2CD4A, TBC1D16, UNC119B, G0S2, PLK2, FAM13B, NBPF1, CXCR4, ANGPTL4, CAD, TWNK, EFNA3, IL20, SLC2A3, ASTE1, PLCXD2, BHLHE40, EDN2, DUSP10, AVIL, URB1, NUAK1, CSF2, UBIAD1, ENO2, MDN1, HR, BNIP5, RELT, B3GALT5, URB2, GDF15, RAB3A, DGKD, FAM53B, GEM, FAM168B, FDXACB1, DTX4, MGAT3, CRABP2, PRDM11, MEF2C, CEL, DDIT4, TRIB1, HDAC4, ACACB, ZNF180, HIRA, NBPF12, ZNF35, EPC1, CABLES1, PCNX3, PIM1, PSKH1, VPS37D, C1orf226, HSPA8, FOS, CDKN2C, ZFP36, NDST1, CX3CL1, LTO1, FRS3, ADSS1, FEZ1, PIM3, EFNA1, WDR4, NAB2, CDKN2D, HILPDA, SRXN1, TBC1D13, SLC7A11, ATXN7L2, ZNF225, KDM8, FBXO41, SUV39H1, TUBB2B, WDR37, NACC2, NCOA5, BAMBI, CXCL2, FBXL18, TOE1, CENPO, PCF11, N4BP3, GRAMD1B, ZNF689, TRIM25, XYLT1
Column: NIHMS2211913-supplement-Supplementary_Materials.docx-2-Shared

Genes (397): UGT1A6, CSRNP1, TBC1D2B, ANKRD36B, ADGRF5, MICAL2, CXCL6, KAT14, BCOR, ICOSLG, RAC2, TIFA, TLN2, TNS3, MXD1, SLC28A3, XRCC3, RGS5, DUSP5, SERTAD3, GCH1, KANSL3, ADCY7, CDKN1A, PHETA1, PI3, NOD1, IL1B, PSTPIP2, RAB3D, CCDC171, BARX2, NKX3-1, ING1, PTMS, PSMA6, JCAD, TRAF1, SLFN11, SAV1, CDR2, TMEM106A, KIF23, IL23A, MMP10, TMPRSS2, CLK1, CCL8, L3HYPDH, DCAF4, CEP78, NPHS1, RASGRP1, CD69, PER1, MTCL2, DRAM1, PPP4R2, HIF1A, TIPARP, CENPL, SOX7, TBC1D10A, PIM2, PIGA, TMEM131L, PRKD3, NCCRP1, RWDD2A, FRMPD1, POLR1A, NOXO1, SPTBN2, NAMPT, ZXDC, BPGM, REM2, METTL1, ANKRD44, ISX, SDC4, CCL7, MAFF, OAF, FOXA1, SELE, ERO1A, STAT5A, COQ10A, CYLD, CHAC1, APOBEC3G, ZNF622, KRT6B, LMO4, CXCL1, PHACTR3, CPNE5, HGH1, IL19, FAM217B, NIBAN1, PFAS, STON2, CLEC2D, HMGA2, CXCL10, STX11, RELB, RHCG, IKBKE, MFNG, BCL2L11, ANKS6, S100A3, LAMA5, PHETA2, MRTO4, FERMT3, SAT1, TNFSF10, MYOM3, ARHGAP31, GFPT2, KIT, ZNF362, SLC43A3, BICD2, GNA15, REL, DNAH17, TRAM2, MLXIP, KITLG, SLC5A5, BAZ1A, SIK1, ANKRD36C, C11orf86, CCL5, HK2, SLC2A6, SFT2D2, TMEM74B, CEP76, SNPH, PRSS53, ITIH4, WNT4, ICAM1, RARB, CSF1, MMP24, CELSR1, NFKBIZ, RND1, CELSR3, MAP3K8, FGD3, NF2, TACC3, CENPW, KRT10, STARD5, EXTL3, PTP4A3, CHRNA5, ZNF888, SLC25A48, TNRC6B, SPRY2, TRIP10, KNOP1, TNS4, GNAL, ZNF786, CXCL8, DHX35, NPR1, PIH1D2, SLCO4A1, COL9A2, ARL4A, LOC102723996, PLEKHA4, DEPDC7, TNFSF9, TCEANC, BEAN1, PTPRU, CA5B, EFNB2, EFNA4, NUB1, BCL2A1, SLC25A25, RGS2, POU2F2, USP46, BBS5, JRK, BYSL, NR4A1, RBM12B, ST3GAL1, RHBDF2, DLL4, PGLYRP2, SPATA33, RILPL2, NHSL1, TMOD2, NFKB2, NFKBIE, RBM4B, BCL6, TNIP1, CDON, CCL22, SORCS2, NR4A2, CHST2, TNFRSF9, ZNF385C, NBPF26, PLAT, DOK7, HIVEP2, PDE7B, C2CD4B, ADGRB2, SLC25A22, NR2C1, DENND2B, ENKUR, ZNF605, GAS7, PPARGC1B, MIMS1, CEP112, PLEKHF1, CD83, PLAU, IL17C, ZSCAN20, IL10RA, SERPINB7, HCN4, NFATC1, CXCL5, AVPI1, TRERF1, OLR1, RNF223, HS3ST5, BCDIN3D, BDKRB1, ATP6V1C2, DDX31, ZNF75A, DPM3, DNTTIP1, ITPRID1, IL32, FMNL3, ISG15, TNFAIP3, ETV7, ARHGAP29, B3GNT2, ZBED4, OSGIN1, HPX, CCL20, CBX6, SOD2, ZBTB3, NT5DC2, PELI1, BTG3, MTERF1, POLR3H, NFKB1, EXO5, KRT80, WFDC12, ZNF8, C21orf91, CXCL3, DOC2B, PRDM1, COL16A1, IL18R1, CCNG1, LOC102724428, LYN, ISG20, LRRC20, CLK3, SLC6A12, BATF2, EIF4A3, TXK, RALGDS, XDH, NOD2, DCUN1D3, PLAUR, KHDRBS3, LMCD1, CBFA2T3, PTGS2, PLA2G4E, MAT2A, OGFRL1, NCS1, ZNF772, EPHA4, ADAMTS9, PFKFB3, LNX1, LRRC66, DTNA, VANGL1, FAM219A, C3, FAM241A, STEAP4, GCKR, KIRREL2, SLC29A3, ZNF302, TNNT2, CISH, MITF, THBS1, CD44, RAPGEF3, UBASH3A, EBI3, LYSMD2, BID, IFT57, CCNE2, RAB24, ZNF202, CNOT8, NECTIN4, DOCK3, ALCAM, UNC13A, GTF2E1, ZSCAN31, ICAM5, SRGAP1, TNFAIP2, RAP1GAP, TSEN2, CFAP263, ZHX2, FBXO9, PITPNM3, IQCE, SERTAD2, WFDC5, WFDC3, NOS2, CCNJ, RASGEF1A, CDCA7L, ZNF678, BIRC3, TNFRSF1B, TRMT5, MTARC1, GCLC, PCED1B, NIPAL1, ADAMTS15, PHF20, CCDC142, ANKRD36, SMNDC1, CARD14, SLC6A14, ACYP1, CYTH3, JAK2, NBEAL2, SBF1, RSRC2, TNFAIP6, PTCH1, SLC35B4, SARM1, SH2D1B, GEN1
Column: NIHMS2211913-supplement-Supplementary_Materials.docx-2-Unique_to_H10407

Genes (57): VCPKMT, ZNF324B, POU2AF3, PUS3, ADGRL1, IBA57, XKR8, ZNF740, TMEM140, RBBP6, CYTIP, UNKL, ARRDC4, CCNA2, IP6K1, ZBTB47, CRAMP1, GFOD1, SGK1, TGM1, ZC3HAV1, NPY4R2, OVOL2, TEF, ZNF552, HAPLN4, PLXNA1, MSL2, GPAM, DDX20, TRIM35, NBPF10, AP5S1, IRGQ, CCDC85C, RTL6, TRPV1, ZNF442, ZNF563, MAML1, ZNF37A, SLC2A1, NXPE3, GPR37L1, E2F6, ZCCHC14, NBPF14, ZBTB40, ZNF557, FOXK1, FCGBP, WDR62, PFKFB1, NR2F2, BEST3, CBARP, SMCR8
Column: NIHMS2211913-supplement-Supplementary_Materials.docx-2-Unique_to_E24377A

Paper: PMC13647256
